Paper: PMC9303857
Source: Rummagene, which extracts columns of genes from supplementary tables. Genes are given as human symbols even where the study used another organism, and not in the table's order.

Column: pnas.2117090119.sd06.xlsx-RetMICs-GENE; pnas.2117090119.sd01.xlsx-hg38_RetMICs-GENE
Genes (66): AKAP1, AMPH, ANK2, ANK3, ARHGEF11, ARL15, ARL6, ATP11A, ATP1B2, BIN1, CADPS, CARMIL1, CASK, CC2D2A, CHMP5, CKAP5, CLTC, DDHD1, DMD, DOC2B, DYNC2H1, EEA1, EFR3B, EML5, EXOC6, EXOSC8, FHOD3, FNDC3B, FRYL, GDPD5, GRAMD1B, IFT88, IMPDH1, INTS13, ITPR2, KCNN2, KIF1A, KIF1B, KMT2C, MADD, MRPL42, MYO6, NBAS, NRBP1, NRG1, POC1B, POLR3F, PROM1, PSPC1, PTPRF, PTPRM, PTPRU, RAB3GAP1, RALGAPB, RIT1, RPGRIP1L, SBF1, SLC39A8, SLC43A2, SLIT2, SPAG9, SSR1, TTC7B, UNC13B, ZNF507, ZWILCH

Column: pnas.2117090119.sd06.xlsx-RetLONG_27nt_le_50-GENE
Genes (40): ACTN1, ADGRL2, ANK3, AP3S1, C2CD2, CCDC7, CLASP1, DDHD1, DDX60L, DEPDC5, DMD, ELMO1, EZH2, FCHO2, GALNT13, GPC6, IFT140, IQSEC2, KCNAB2, KIF21A, MAN2A2, MAP2, PRELID2, RASAL2, RBBP8, REST, RNF157, RPGR, SDC3, SGCE, SLC25A25, SLIT2, SPATA6, STARD9, SUPT3H, SYNGAP1, TTC8, UNC13B, WDR35, WHRN

Column: pnas.2117090119.sd06.xlsx-RetLONG_le_50_bp-GENE
Genes (72): AADAT, ADGRL3, AGPAT3, AHCYL2, AKAP9, ANK3, BSG, CACNA2D1, CAMK2B, CAMSAP1, CEP170B, CLCN5, COBL, COBLL1, DENND4C, DMXL1, DNAAF11, DNAJC1, DOCK8, DPY19L2, EFR3A, EPB41L1, EPB41L3, EPS15, ESRRG, FANK1, GNB1, GPR160, HAPLN3, HNRNPU, INTU, ITGA9, KCNMA1, KCTD5, KIAA0586, KIF1B, KIF3A, MAP6, MAP7, MARCHF1, MARCHF8, MCF2L, MICALL2, MIPOL1, MOK, MYCBP2, OBI1, PCBP3, PDZD4, PLEKHB1, PNO1, R3HDM2, RBL1, REEP6, SHROOM2, SLIRP, SPAG5, STX3, STXBP5, SYNE1, TAB3, TIAM2, TPK1, TRIO, TTYH3, UCKL1, UNC13B, USP24, VPS13B, VWA8, ZCCHC7, ZNF875

Column: pnas.2117090119.sd01.xlsx-hg38_RetLONGs-GENE
Genes (110): AADAT, ACTN1, ADGRL2, ADGRL3, AGPAT3, AHCYL2, AKAP9, ANK3, AP3S1, BSG, C2CD2, CACNA2D1, CAMK2B, CAMSAP1, CCDC7, CEP170B, CLASP1, CLCN5, COBL, COBLL1, DDHD1, DDX60L, DENND4C, DEPDC5, DMD, DMXL1, DNAAF11, DNAJC1, DOCK8, DPY19L2, EFR3A, ELMO1, EPB41L1, EPB41L3, EPS15, ESRRG, EZH2, FANK1, FCHO2, GALNT13, GNB1, GPC6, GPR160, HAPLN3, HNRNPU, IFT140, INTU, IQSEC2, ITGA9, KCNAB2, KCNMA1, KCTD5, KIAA0586, KIF1B, KIF21A, KIF3A, MAN2A2, MAP2, MAP6, MAP7, MARCHF1, MARCHF8, MCF2L, MICALL2, MIPOL1, MOK, MYCBP2, OBI1, PCBP3, PDZD4, PLEKHB1, PNO1, PRELID2, R3HDM2, RASAL2, RBBP8, RBL1, REEP6, REST, RNF157, RPGR, SDC3, SGCE, SHROOM2, SLC25A25, SLIRP, SLIT2, SPAG5, SPATA6, STARD9, STX3, STXBP5, SUPT3H, SYNE1, SYNGAP1, TAB3, TIAM2, TPK1, TRIO, TTC8, TTYH3, UCKL1, UNC13B, USP24, VPS13B, VWA8, WDR35, WHRN, ZCCHC7, ZNF875

Column: pnas.2117090119.sd01.xlsx-galGal6_RetMICs-GENE
Genes (68): ADGRL2, ADGRL3, ANK3, AP2M1, AP3B1, AP3B2, AP3D1, ARHGAP17, ARL6, ATL2, ATP11A, ATP11C, BLTP1, CACNB2, CADPS, CC2D2A, CDC42BPB, CLTC, CTDSPL, EEA1, EGFLAM, ESPN, FARP2, FRYL, GRAMD1B, GULP1, IFT80, INTS13, ITPR1, KIAA1549, KIF1B, MADD, MON2, NNT, NUP188, PATJ, PHKB, PLCB4, PLS1, PNPLA7, POLA1, PPFIA1, PPP2R3A, PROM1, PTDSS1, PTPRD, PTPRS, RAB3IL1, RAPGEF2, RIDA, RNF123, RYK, SBF1, SLC12A7, SLIT2, SORBS1, SPAG9, SPPL2A, STX2, SUCLG2, TMEM181, TMEM67, TSPOAP1, TTC14, TTC7B, TTYH2, WDR19, WWC3

Column: pnas.2117090119.sd01.xlsx-galGal6_RetLONGs-GENE
Genes (173): ACTN2, ADAM23, ADGRA3, ADGRB2, ADGRL2, ADGRL3, ANK2, ANK3, ANKRD44, ANTXR1, APOO, ARHGAP44, ARHGEF11, ARSK, BCAT1, BEGAIN, BFAR, BICC1, BLTP3B, BSG, C2CD2, CABIN1, CACNA1C, CACNA1G, CACNA2D1, CADM1, CADPS, CALD1, CAMK2G, CAMKK1, CAMSAP1, CDC42BPA, CEP162, CEP290, CIBAR1, CIT, CLTA, CNTRL, COBL, COG7, COL22A1, CPED1, CPZ, DAPK1, DDHD1, DENND5A, DIAPH3, DMXL1, DNAAF9, DOCK10, DOCK4, DOCK7, DOCK9, ECHDC1, EDARADD, EFR3A, EFR3B, ELMOD1, EML1, EML6, EPB41L2, ERC1, ETFA, FAR1, FKBP15, FMNL2, FNBP1L, FRS2, GALNT13, GLB1L2, GPATCH8, GPSM2, GRIK1, GRK3, GSAP, GSTK1, HEMK1, HSPA4L, IFT140, IFT43, ITGB1BP1, KATNIP, KCNT1, KCTD5, KIF1B, KPNA3, LIMCH1, LMAN1L, LRBA, LRP2, MADD, MAN2A2, MAP7, MAPK12, MARCHF8, MCF2L, MIB2, MICAL3, MPP7, MTHFD1L, MTR, MYH9, NCAPD2, NHSL1, NLGN3, NME2, NPHP4, NPTN, NRIP1, NTNG1, NUP188, PACS2, PAFAH2, PAK2, PCNX2, PFKFB3, PGM2, PICALM, PIK3R5, PIP5K1B, PIP5K1C, PLCD4, PLCH2, PLEKHG5, POGLUT2, PPIP5K2, PRLR, PTBP3, PTPRK, PXK, RAPGEF4, RASA3, RBFOX2, REEP6, RFWD3, RHOT1, RIMBP2, RIMS2, RIPK1, RIPOR1, ROCK1, SCARB1, SCARB2, SEPTIN10, SHROOM2, SLC12A7, SLC25A25, SLC4A7, SLIT2, SMC5, SNX9, STXBP5, SUPT20H, TAOK1, TBC1D8B, TIA1, TMEM123, TMOD3, TNK2, TRIM3, TRIO, TTYH3, UEVLD, UNC13B, URM1, USH2A, USP54, USPL1, VAV3, VPS50, WNK2, ZDHHC21, ZWILCH

Column: pnas.2117090119.sd05.xlsx-Table_S5-Gene
Genes (32): ANK2, ANK3, ARL15, ARL6, ATP1B2, BIN1, CADPS, CASK, CLTC, DOC2B, DYNC2H1, EML5, EXOSC8, FHOD3, FNDC3B, IMPDH1, KCNN2, MYO6, NRBP1, NRG1, POC1B, POLR3F, PTPRF, PTPRM, PTPRU, RIT1, RPGRIP1L, SLIT2, SPAG9, TTC7B, ZNF507, ZWILCH
